Paper: PMC11618456
Source: Rummagene, which extracts columns of genes from supplementary tables. Genes are given as human symbols even where the study used another organism, and not in the table's order.

Column: 41467_2024_Article_54969.nxml-Table_1-Unnamed_0; 41467_2024_54969_MOESM5_ESM.xlsx-Table_1-Unnamed_2
Genes (6): KRT16, KRT17, KRT23, KRT25, KRT3, KRT31
